Paper: PMC4863877
Source: Rummagene, which extracts columns of genes from supplementary tables. Genes are given as human symbols even where the study used another organism, and not in the table's order.

Column: epi-08-13-s2.xlsx-DMPK_Nhbd-Table_S1_Expression_levels_of_gene_isoforms_in_DMPK_s_neighborhood_as_determined_by_Cufflinks_analysis_of_RNA-seq_data
Caption: Click here for additional data file
Genes (8): DMPK, RSPH6A, FBXO46, DMWD, MEIOSIN, SYMPK, QPCTL, SIX5
